Paper: PMC12345655
Source: Rummagene, which extracts columns of genes from supplementary tables. Genes are given as human symbols even where the study used another organism, and not in the table's order.

Column: ijms-26-07149.nxml-Table_1-Target_Proteins
Genes (5): AK2, ARF1, MDH2, VDAC1, ALDH2
